Paper: PMC7037223
Gene lists read by software from the paper's tables and supplementary files (Rummagene). Names were converted to human gene symbols, whatever the organism studied; row order is not kept.

Column: molecules-25-00609.nxml--Antigen
Caption: hGMSCs, with the cells being negative for the subsequent markers CD14, CD34, and CD45 (**Table 1**)  Cytofluorimetric analysisPhenotypeCD13CD29CD44CD73CD90CD105CD14CD34CD45
Genes (8): ANPEP, CD14, CD34, CD44, ITGB1, NT5E, PTPRC, THY1
